Paper: PMC12412983
Source: Rummagene, which extracts columns of genes from supplementary tables. Genes are given as human symbols even where the study used another organism, and not in the table's order.

Column: v1.xml-Table_2-Gene
Genes (6): ZDHHC6 ACSL5 VTI1A TCF7L2 NRAP HABP2
